Gene lists read by software from the paper's tables and supplementary files (Rummagene). Names were converted to human gene symbols, whatever the organism studied; row order is not kept.

Genes (9): GOT2, SLC25A3, OPA1, NDUFS3, TOMM20, ADH5, MDH2, OGDH, CLUH
Column: fcell-07-00305.nxml--Gene
Caption: and RT-qPCRs were performed using SYBR green (Thermo Fisher Scientific) with primers listed in **Table 1**  List of primers used for qPCRCLUHTOM70β-actinATP5bMDH2CI-30COX6cPiCANT1ADH5ATP5a1OGDHOPA1GOT2TOM2018S rRNA

Paper: PMC6945718
